Paper: PMC2688518
Gene lists read by software from the paper's tables and supplementary files (Rummagene). Names were converted to human gene symbols, whatever the organism studied; row order is not kept.

Column: 1756-0500-2-80-S5.xls-nCounterRawdata-Gene_Name; 1756-0500-2-80-S5.xls-nCounterNormAverg-Gene_Name
Caption: Tables 3 and 4. Data from the analysis can be found in Additional File **5**  Additional file 5Data from Nanostring nCounter experiment. This spreadsheet contains the raw nCounter™ data, the Taqman® data used for comparisons, and the normalized and averaged nCounter™ data  Click here for file
Genes (85): APLP2 ASPA ATAD3A BCL6 BMF C11orf58 CCNA2 CCNG2 CDC123 CDC45 CDH1 CELF1 CHGB CNOT9 CSTF2 CTDSP2 DDAH1 DNAJB9 DPH2 DYNLL1 EEF1E1 EIF5A EMP1 EXOSC3 EXOSC8 FAM53B FOXN3 FOXO4 GART GBP2 H1-3 H6PD HBEGF HBP1 ICAM1 IFRD2 IRS2 ITM2B KBTBD6 LDHA LGI1 LRRC1 MCM10 MMP2 MRPL50 MRPS23 MS4A6A MST1 MXD4 MYC NAA15 NIP7 NR0B2 NTS ODC1 PCK1 PFDN2 PINK1 PPARA PPP2R5C PSMA3 PSMA4 PSMB1 PSMC4 RAD54L RANBP1 RNF10 SELENOP SHCBP1 SLC25A32 SSBP2 SUB1 TAF1A TFRC THBS1 TP53 TPI1 TRA2B TRAK1 TSLIG3A UBE2V2 UCHL3 USE1 ZFYVE1 ZSCAN22

Column: 1756-0500-2-80.nxml--Gene_Gene_Symbol
Caption: for nCounter™ probes consisted of 14 human genes differentially regulated in our xenograft system, **2**  Gene list for nCounter™ probe synthesisASPABCL6C11orf58CCNG2CDH1CHGBCUGBP1DNAJB9DYNLL1H6PDHBEGFHIST1H1DHKR2ICAM1IRS2ITM2BLDHALGI1MDS032MLLT7MMP2MS4A6AMXD4MYCNARG1NIP7NR0B2NTSPPARARNF10SEPT2SFRS10SHCBP1SLC25A32TAF1ATFRCTHBS1TMSL8TP53r60_1r60_3r60_a104r60_a107r60_a135r60_a20r60_a22r60_a97r60_n11r60_n9
Genes (37): ASPA BCL6 C11orf58 CCNG2 CDH1 CELF1 CHGB DNAJB9 DYNLL1 FOXO4 H1-3 H6PD HBEGF ICAM1 IRS2 ITM2B LDHA LGI1 MMP2 MS4A6A MXD4 MYC NAA15 NIP7 NR0B2 NTS PPARA RNF10 SHCBP1 SLC25A32 TAF1A TFRC THBS1 TP53 TRA2B USE1 ZSCAN22
